Paper: PMC6711853
Gene lists read by software from the paper's tables and supplementary files (Rummagene). Names were converted to human gene symbols, whatever the organism studied; row order is not kept.

Column: mmc2.xlsx-downregulation-Unnamed_0
Caption: Multimedia component 2
Genes (90): ACAT2, ACSL1, ACSS2, ADAMTS10, ADCY5, ARHGEF40, ATP1A2, BIN1, C16orf89, C1orf226, C6orf141, CA11, CALHM6, CCDC160, CD40, CHD7, CHGA, CPNE2, CPNE9, CTSK, DGKK, DPEP1, DUSP6, EEPD1, EFNB1, EGLN1, EPHA4, ERG28, ESPN, FABP3, FABP7, FASN, FEZ1, FEZF1, FGFBP3, FZD2, GDAP1L1, GDPD2, GUCA1A, H2AC18, HES3, HES6, HMGCS1, HMOX1, HOMEZ, HS6ST2, IGFBP2, IMPDH1, INSIG1, KLHL4, LIPG, MACROH2A1, MACROH2A2, MAP2, MFSD2A, MMP17, MSI1, MVD, NR6A1, NRXN2, PCDH11X, PDE2A, PFKFB4, PLA2G3, PLA2G4C, PNPLA3, POU3F1, PPP1R1B, PRR15, PTMS, PYCR1, RAMP2, RHOH, SALL1, SC5D, SCD, SFRP1, SFRP2, SLC2A6, SLCO4C1, STARD4, TCN2, TRIB3, UNC13A, USP3, ZDHHC22, ZIC2, ZIC5, ZNF518B, ZNF521

Column: mmc1.xlsx-upregulation-Unnamed_0
Caption: Multimedia component 1
Genes (162): ACTC1, ACTG2, AFP, AHNAK, AK3, ANKRD29, ANKRD33B, ANXA2, ANXA3, ANXA4, APELA, ARHGAP10, ARRB1, BBS9, BIK, BMP4, BMP7, CA2, CADPS, CAPG, CAV1, CAV2, CCDC141, CCDC169, CCN1, CCN2, CD44, CDH13, CDH2, CDH6, CER1, CLMB, CNN1, COCH, COL11A1, COL18A1, COL1A1, COL1A2, COL5A2, CPT1A, CRIP1, CRYAB, CSRP1, CYP1B1, CYP26A1, DACT1, DDAH1, DEPTOR, DLL3, DPPA2, DTNA, EDIL3, EFR3A, ELF3, EMP3, ENPP1, ERICH5, F3, FA2H, FAM78B, FAS, FBN1, FGFR3, FLNC, FN1, FRMD6, GADD45B, GADD45G, GAL, GALNT3, GAP43, GCNT4, GNA14, GRPR, HERC5, HERC6, HSPA2, IAH1, ID1, ID4, IGFBP7, INHBA, ISG15, JUN, LAMC2, LAYN, LEFTY1, LEFTY2, LIMCH1, LMO7, LYPD1, MAMDC2, MAPK13, MCAM, MIMS2, MME, MRGPRF, NABP1, NACC2, NBL1, NCR1, NODAL, NRK, NRP1, NTN4, NTS, NUAK1, OVOL2, OXTR, PARM1, PDGFC, PDLIM1, PDP1, PHF19, PIM1, PKP2, PLAAT3, PLK2, PPP1R3B, RASGRF2, RBMS2, RCN3, RFLNB, RIGI, RNF144B, RNF182, ROR2, RPRM, S100A10, SAMD4A, SCGB3A2, SCRN1, SEMA3B, SERPINB9, SERPINE1, SLC16A10, SLC7A5, SMARCA2, SOHLH2, SOX15, SPART, SPATA18, SPP1, SULF2, SYTL2, TAGLN, TAGLN2, TEK, TFAP2C, TFPI2, TMEM200B, TNNT2, TNRC18, TPM1, TRHDE, TRIM22, TTC39C, TTN, UPP1, VIM, ZNF600, ZNF860
